Paper: PMC12016934 (part 1 of 4)
Source: Rummagene, which extracts columns of genes from supplementary tables. Genes are given as human symbols even where the study used another organism, and not in the table's order.

Column: jciinsight-10-179875-s233.xlsx-Supp_Table_2-Unnamed_5
Genes (2250): A1CF, A2ML1, A3GALT2, AAAS, AADACL2, AADAT, AANAT, ABCA8, ABCB11, ABCB4, ABCB7, ABCC2, ABCC9, ABCD2, ABHD11, ABHD14A, ABRAXAS1, ABRAXAS2, ABT1, ACADS, ACAN, ACE2, ACKR5, ACOT13, ACOX2, ACSL3, ACSM3, ACSM4, ACTG2, ACYP1, ADAM12, ADAM21, ADAMTS6, ADCY9, ADD2, ADGRD2, ADGRE1, ADGRE5, ADGRF3, ADGRG5, ADGRL4, ADGRV1, ADHFE1, ADISSP, ADRA1D, ADRA2B, AFF3, AFP, AGAP3, AGAP6, AGFG1, AGFG2, AGGF1, AGPAT2, AGPAT4, AGPS, AGT, AGTR1, AJAP1, AK1, AK4, AKAP12, AKAP7, AKR1A1, AKR1B1, AKR1B15, AKR1C2, AKR1C3, AKR1C4, AKR1D1, AKR7L, ALB, ALG1, ALG2, ALKAL1, ALKBH1, ALKBH3, ALOXE3, ALPK3, AMIGO1, AMMECR1, ANAPC10, ANAPC7, ANG, ANGEL1, ANGPTL5, ANGPTL6, ANHX, ANKMY2, ANKRA2, ANKRD10, ANKRD29, ANKRD31, ANKRD34A, ANKRD6, ANKRD63, ANKRD65, ANKS1B, ANO3, ANP32D, ANTXR2, ANTXRL, AOX1, AP1M2, AP3B1, AP3B2, AP4E1, AP5B1, APBA1, APC2, APOBEC2, APOF, APOL5, APP, AQP12B, ARAF, ARFGAP1, ARFGAP3, ARFGEF3, ARHGAP11B, ARHGAP33, ARHGAP5, ARHGAP6, ARHGEF28, ARHGEF33, ARHGEF38, ARHGEF7, ARL14EPL, ARL17B, ARL2BP, ARL6IP4, ARMC9, ARMCX5, ARMH4, ARNT2, ARPC5L, ARRDC1, ARX, ASB1, ASCL2, ASGR2, ASIC2, ASIC5, ASNS, ASPM, ASTN1, ATAD3A, ATAT1, ATF3, ATG10, ATG101, ATG2B, ATL1, ATP1A4, ATP5MG, ATP6V0B, ATP6V0C, ATPAF2, ATR, ATXN2, ATXN7L1, AVL9, BBOX1, BCAN, BCAR1, BCAR3, BCAT2, BEND5, BGLAP, BHLHA9, BLNK, BLOC1S4, BMP6, BOLA2B, BPIFA1, BPIFB4, BPIFB6, BRCA1, BRD10, BRD3OS, BRD4, BRD8, BRIP1, BRWD3, BTBD16, BTBD17, BTBD8, BTD, BTG2, BTK, BUD13, C10orf120, C10orf95, C11orf65, C11orf97, C12orf56, C12orf76, C16orf54, C16orf86, C16orf95, C18orf32, C1D, C1QC, C1QTNF4, C1QTNF9, C1RL, C1orf122, C1orf185, C1orf198, C1orf210, C1orf232, C1orf50, C22orf42, C2CD5, C2orf69, C4B, C4orf36, C4orf51, C5, C7, C8B, C8orf89, CA8, CABIN1, CABLES2, CABP2, CABP5, CABP7, CABS1, CACNA1C, CACNA1E, CACNA1F, CACNA1G, CACNA1H, CACNA1I, CACNA2D1, CACNB4, CACNG2, CACUL1, CADM3, CALB2, CALCRL, CALHM3, CALHM5, CALM2, CAMK1G, CAMK2A, CAMK4, CAMTA2, CAPN2, CAPN8, CAPS2, CAPSL, CARD9, CARF, CASP1, CASP9, CASQ1, CATSPERE, CBLN2, CCDC102B, CCDC107, CCDC136, CCDC14, CCDC146, CCDC166, CCDC18, CCDC195, CCDC27, CCDC38, CCDC51, CCDC63, CCDC73, CCDC85C, CCDC92B, CCKAR, CCL1, CCL19, CCL21, CCL4, CCL7, CCN6, CCNA1, CCNK, CCNQ, CCR8, CD1E, CD248, CD300A, CD300E, CD3D, CD40LG, CD48, CD59, CD69, CD70, CD72, CD8B2, CDADC1, CDC14A, CDC25C, CDC42EP3, CDCA8, CDCP1, CDH10, CDH12, CDH16, CDH19, CDH20, CDH22, CDH24, CDHR2, CDHR3, CDK10, CDK14, CDK9, CDKL4, CDRT15, CDT1, CEACAM18, CEACAM20, CEBPE, CELA2A, CELA3A, CELF4, CENPF, CENPK, CENPN, CENPVL1, CENPVL3, CEP104, CEP164, CEP63, CEP76, CEP89, CEP97, CER1, CFAP52, CFAP68, CFAP70, CFAP73, CFHR5, CGA, CH25H, CHCHD4, CHIA, CHIT1, CHML, CHN1, CHN2, CHODL, CHP2, CHPF2, CHPT1, CHRAC1, CHRM4, CHRM5, CHST10, CHST13, CIAO2A, CIB2, CIMIP1, CIPC, CISH, CITED2, CITED4, CKS1B, CKS2, CLCA1, CLCNKA, CLDN14, CLDN25, CLEC12B, CLEC18B, CLEC1B, CLEC2A, CLEC3A, CLEC4C, CLEC4D, CLEC4F, CLIC6, CLPB, CLPSL1, CLSTN3, CLVS1, CLVS2, CMBL, CMTM4, CNGA4, CNGB1, CNIH1, CNKSR1, CNMD, CNP, CNR1, CNTN5, CNTN6, CNTNAP3B, COL24A1, COL6A5, COL9A3, COLEC12, COP1, COQ10A, COQ8A, CORO6, CPA3, CPD, CPHXL, CPLANE1, CPM, CPNE5, CPNE6, CPNE9, CPPED1, CPQ, CPSF7, CPT2, CPVL, CR1L, CRABP1, CRACD, CREM, CRIPTO, CRISP3, CSAG2, CSMD2, CSMD3, CSN1S1, CSPG4, CSRP2, CSRP3, CST5, CST7, CST8, CSTPP1, CT55, CTAG1A, CTAGE8, CTF1, CTNNA2, CTNNAL1, CTNND2, CTRC, CTSE, CTTNBP2, CUBN, CUX2, CWC27, CYB5R4, CYBA, CYP11B2, CYP2A13, CYP2A6, CYP2C18, CYP39A1, CYP46A1, CYP4F12, CYP4X1, CYSLTR2, CYTH4, D2HGDH, DAAM2, DAOA, DCAF12L2, DCAF17, DCLK3, DCST1, DCSTAMP, DCTD, DDHD2, DDR2, DDX19B, DDX27, DDX31, DDX43, DDX47, DEFA3, DEFA4, DEFA6, DEFB115, DEFB119, DEFB127, DEFB128, DEFB129, DEFB135, DEPDC7, DERL2, DEUP1, DGCR8, DGKI, DGKK, DHODH, DHRS13, DHRS7C, DIABLO, DIMT1, DIO1, DKC1, DLG2, DLX6, DMBX1, DMRT1, DMRTC1, DNAAF10, DNAAF8, DNAAF9, DNAH17, DNAH7, DNAJB1, DNAJC16, DNAJC17, DNAJC5B, DNASE1L3, DNM3, DNMT3B, DNMT3L, DNTT, DOC2B, DOLPP1, DPP4, DPPA3, DPY19L1, DPY19L2, DPY19L3, DPYSL2, DRAM1, DRAM2, DRC1, DRC12, DRD5, DSTNP4, DTNB, DTWD1, DTYMK, DUOX2, DUSP19, DUXA, DYNLT2B, DYNLT5, DYRK1B, DZANK1, DZIP3, EAF2, EBAG9, EBF2, ECE1, ECT2L, EDAR, EDIL3, EEF1AKMT1, EEF1AKMT3, EEFSEC, EFCAB3, EFEMP2, EFHB, EGF, EGFL8, EGFLAM, EHBP1, EHBP1L1, EHHADH, EHMT2, EIF2A, EIF4E3, ELAVL1, ELFN2, ELK3, ELMOD2, ELN, ELOA2, ELP3, ELP4, ELSPBP1, EMC9, EME1, EML5, EMSY, ENDOG, ENDOV, ENO4, ENPP1, ENPP5, ENPP6, ENTPD1, ENTPD8, EOLA1, EPB41L5, EPC1, EPHA3, EPHA8, EPHB3, EPHX4, EPOR, EPS15, EPS15L1, ERAP1, ERAP2, ERCC4, EREG, ERH, ERICH4, ERICH5, ERLIN2, ERVV-2, ESAM, ESD, ESRP1, ESRRA, ESRRB, ETV2, EVA1B, EXOC3L1, EXOC3L2, EXOC3L4, EXOG, EXOSC5, EXOSC9, EXTL2, F2R, F8, F8A1, FABP12, FABP9, FADD, FAH, FAM124A, FAM135A, FAM135B, FAM161B, FAM167B, FAM168A, FAM184B, FAM186A, FAM209A, FAM216B, FAM217B, FAM222B, FAM241A, FAM25A, FAM3A, FAM3B, FAM3D, FAM47C, FAM78B, FAM89A, FAM89B, FAM90A20, FAM90A24, FAM9B, FANCB, FANCG, FANCM, FAP, FBLL1, FBLN2, FBLN7, FBXL13, FBXL17, FBXL22, FBXO42, FBXO6, FBXW9, FCER1A, FCGR1A, FCRL3, FCSK, FDXACB1, FER, FEZ2, FEZF1, FGF10, FGF18, FGF3, FGFBP1, FGGY, FH, FHAD1, FHL3, FHL5, FIBIN, FILIP1, FIMP1, FMNL3, FMO1, FMO4, FOLR2, FOLR3, FOS, FOXD2, FOXD3, FOXD4L1, FREY1, FRG2B, FRMD3, FRRS1L, FRY, FSCB, FSD2, FSHR, FUNDC1, FUT1, FUT5, FXYD3, FZD9, GABBR2, GABPA, GABRB3, GABRD, GABRG2, GABRG3, GABRP, GALC, GALK1, GALNT10, GALNT16, GALNT17, GALNT9, GAPT, GAREM2, GAS1, GBP3, GBP6, GCG, GCLC, GCM2, GDAP1L1, GDF10, GDF5, GDF7, GDNF, GDPD2, GEMIN2, GEMIN5, GGT6, GGTLC1, GH2, GIGYF1, GIPC2, GJB1, GJB6, GK, GK2, GKAP1, GLIPR1L1, GLMN, GLP1R, GLUD2, GMCL2, GMNC, GMNN, GMPPB, GMPR2, GNAT1, GNB4, GNG5B, GNG8, GNGT1, GNPAT, GNPNAT1, GNRH2, GNRHR, GOLGA6A, GOLGA8K, GOLGA8M, GOLGA8S, GOLT1A, GOLT1B, GOSR2, GOT1L1, GP1BA, GP9, GPAM, GPATCH2L, GPATCH4, GPBAR1, GPC4, GPHB5, GPHRA, GPHRB, GPLD1, GPR119, GPR137C, GPR160, GPR22, GPR3, GPR33, GPR42, GPR52, GPR63, GPR75-ASB3, GPRC5C, GPT2, GRAMD2B, GRAPL, GRIA4, GRIN2C, GRK3, GRK7, GSC, GSS, GSTA3, GSTCD, GSTT1, GTPBP3, GUCY1A2, GUCY2C, GYG1, GYS2, H1-8, H2AC14, H2BC1, H2BC12L, H2BW1, H3C1, H3C11, H4C15, H4C4, HACD1, HAMP, HAND1, HAPLN4, HAUS5, HBA1, HBA2, HBB, HBM, HCAR1, HCAR2, HCAR3, HDAC9, HDHD2, HECW2, HEG1, HELB, HELLS, HEMK2, HES3, HES5, HES6, HFE, HGD, HHIPL1, HIP1, HIPK2, HLA-C, HLA-DOB, HLA-DRB5, HMGB1, HMGB4, HMGN1, HMGN3, HMGN4, HMGXB3, HMX1, HNF1A, HNRNPCL1, HNRNPD, HNRNPUL1, HOXC11, HOXD13, HOXD9, HPCA, HPCAL4, HPD, HS3ST5, HS6ST3, HSD17B1, HSD17B12, HSPB2, HSPB6, HSPB7, HTN1, HTR3B, HTR6, HTRA2, HYDIN, ICAM5, ICE2, ICMT, ICOSLG, IDH3A, IDI2, IFI30, IFI44L, IFNK, IFTAP, IGLL1, IGSF11, IGSF22, IGSF23, IGSF3, IKBKG, IKZF1, IKZF2, IKZF5, IL12B, IL12RB2, IL13RA2, IL16, IL17C, IL17F, IL18BP, IL18RAP, IL19, IL22, IL23R, IL3, IL31, IL36A, IL5, ILDR2, INA, INAFM2, INCENP, ING4, INHA, INMT, INPP5F, INSYN1, INSYN2A, INTS12, INTS9, IPMK, IPO13, IQCF2, IQCF6, IQGAP2, IQSEC2, IRAG1, IRAK3, IRF8, IRS4, ISLR, ITGA9, ITIH2, ITIH3, ITK, ITLN2, ITPA, IZUMO1R, KANK3, KBTBD4, KCNA1, KCNA2, KCND1, KCNE4, KCNH5, KCNH7, KCNJ14, KCNN3, KCNN4, KCNQ2, KCTD10, KCTD16, KCTD3, KCTD6, KDELR3, KDM5A, KDSR, KEL, KHDRBS2, KIAA0513, KIAA1210, KIAA1549L, KIF11, KIF20B, KIF27, KIFC2, KIR2DL3, KIR2DS4, KISS1, KLF15, KLF7, KLHL1, KLHL12, KLHL21, KLHL22, KLHL23, KLHL26, KLHL36, KLHL4, KLHL41, KLHL42, KLRD1, KMT2A, KMT2B, KRT20, KRTAP10-8, KRTAP19-6, KRTAP21-1, KRTAP25-1, KRTAP5-11, KRTAP5-4, KRTAP5-6, KRTAP5-9, KRTCAP3, L3HYPDH, LACC1, LALBA, LAMA1, LAMC1, LAMC3, LARGE2, LBR, LCN6, LCN8, LCTL, LDB2, LEMD1, LEPR, LEUTX, LGALS16, LGI2, LGI3, LHFPL2, LHFPL4, LHFPL7, LHPP, LHX3, LHX8, LIF, LIFR, LILRA5, LILRB2, LILRB3, LILRB5, LIMA1, LIMCH1, LIMS1, LIN28B, LIPC, LIPH, LIPI, LMNB1, LMNTD1, LMNTD2, LOC102723451, LPAR1, LPL, LRMDA, LRP4, LRP8, LRR1, LRRC10, LRRC10B, LRRC18, LRRC28, LRRC37A, LRRC3B, LRRC47, LRRC4B, LRRC57, LRRC73, LRRC8D, LRRN1, LRRTM1, LRWD1, LSM2, LSMEM2, LSR, LTBP1, LY6G6F, LY86, LYNX1-SLURP2, LYRM9, LYZL4, M1AP, MAB21L1, MACIR, MAD2L1BP, MAGEA12, MAGEA4, MAGEA6, MAGEB1, MAGEB16, MAGEB5, MAGEB6B, MAGEC2, MAGED1, MAK, MAMDC4, MAN1A1, MAN2A2, MANEAL, MAOA, MAP10, MAP1S, MAP3K14, MAP4K1, MAP4K2, MAPK10, MAPK14, MAPK9, MAS1, MAST1, MB, MBD4, MBD6, MBL2, MBOAT7, MBTD1, MC3R, MCCD1, MCF2, MCMDC2, MCOLN3, MCRIP2, MCTP2, MDC1, MDH1B, MDN1, MDP1, MED24, MED9, MEDAG, MEF2A, MEGF10, MEGF11, MEIOC, MESP2, METAP2, METTL18, METTL21A, METTL26, METTL3, MEX3A, MFRP, MFSD8, MGA, MGAM2, MGLL, MGP, MGST1, MICU3, MID1, MINDY3, MIPOL1, MKKS, MLF2, MLLT11, MLYCD, MMP2, MMP28, MMP7, MMP9, MMRN2, MOCS1, MOK, MORC2, MORN3, MOS, MPRIP, MPV17L, MRE11, MRGPRX4, MRNIP, MROH5, MRPL11, MRPL37, MRPL43, MRPS14, MRPS21, MRPS28, MRPS34, MS4A18, MS4A4E, MSANTD2, MSH5, MSL3, MSL3B, MSN, MSS51, MSX1, MT1B, MTCL3, MTHFD1, MTHFD1L, MTHFD2, MTLN, MTMR14, MTNR1B, MTRES1, MTRF1, MTUS2, MUC21, MYBBP1A, MYCBP, MYEF2, MYH11, MYH15, MYH2, MYH3, MYL1, MYL7, MYO10, MYO16, MYO18B, MYO19, MYO3B, MYOM2, MYOT, N4BP3, NAA60, NAAA, NAALAD2, NANOS3, NANP, NAP1L5, NAPEPLD, NAT1, NAV1, NBEA, NBEAL1, NCAM2, NCAPD2, NCAPG, NCBP2L, NCEH1, NCKIPSD, NCOR1, NCR2, NDC80, NDUFAF6, NECAB1, NECAB3, NECAP1, NECTIN3, NEDD8, NELFE, NELL1, NEMP1, NES, NETO2, NEU4, NFATC3, NFIC, NFKBIZ, NFU1, NFYB, NHSL2, NIM1K, NINL, NIP7, NIPSNAP3B, NKAIN2, NKD1, NKX2-4, NKX3-1, NKX3-2, NKX6-1, NLRC4, NLRP13, NMBR, NME5, NME8, NMRAL1, NOAZFP, NOBOX, NOCT, NOD1, NOD2, NOL10, NOMO3, NOS1AP, NPDC1, NPHS2, NPIPB15, NPL, NPS, NPVF, NPY2R, NR1I2, NR4A1, NR5A2, NRG1, NRG4, NSG1, NT5C, NT5C1A, NT5DC1, NT5E, NTS, NTSR2, NUMBL, NUP160, NUP210, NUTM1, NUTM2B, NUTM2E, NXNL1, NXPE4, NXPH2, OBSCN, OCRL, ODAD4, OGN, OOEP, OOSP4B, OPN1LW, OPRK1, OR10G2, OR10G3, OR10G4, OR10G7, OR10H4, OR10T2, OR10X1, OR11H4, OR12D3, OR14C36, OR14K1, OR1A2, OR1D5, OR1E1, OR1J1, OR1J4, OR1L3, OR1L8, OR1M1, OR2A1, OR2A14, OR2A2, OR2A25, OR2A4, OR2A7, OR2AE1, OR2AT4, OR2D2, OR2G3, OR2J1, OR2S2, OR2T10, OR2T12, OR2T2, OR2T27, OR2T3, OR2T8, OR2V1, OR2Z1, OR4B1, OR4C11, OR4C13, OR4D5, OR4D9, OR4K13, OR4K14, OR4L1, OR4Q2, OR4S1, OR4X2, OR51A2, OR51B5, OR51C1, OR51D1, OR51F1, OR51S1, OR52A1, OR52B6, OR52D1, OR52E2, OR52E6, OR52H1, OR52J3, OR52L1, OR52N2, OR52N4, OR56B1, OR5B17, OR5C1, OR5D13, OR5D3, OR5H1, OR5H6, OR5M10, OR5T3, OR6B3, OR6C4, OR6Q1, OR7G2, OR7G3, OR8G5, OR8H1, OR8H3, OR8K5, OR9G1, OR9I1, OR9Q1, ORAI2, ORC5, ORM2, OSBPL5, OSBPL9, OSCP1, OSER1, OTOP1, OTUD5, OTUD6A, OXSM, P4HTM, PABIR1, PABPC3, PACRG, PACS1, PAEP, PAGE5, PAH, PAK3, PAMR1, PANK4, PAPPA, PARL, PARS2, PARVG, PATE3, PAXBP1, PBK, PCBP2, PCDH11Y, PCDHA13, PCDHA2, PCDHA6, PCDHA7, PCDHA9, PCDHB11, PCDHB12, PCDHB15, PCDHB6, PCDHGA6, PCK2, PCMT1, PCP4, PCP4L1, PCSK6, PDE1B, PDE4D, PDE6H, PDF, PDGFRA, PDZD9, PDZK1IP1, PEDS1, PEG10, PELI2, PEX7, PFN1, PFN2, PFN3, PGA5, PGBD5, PGLYRP4, PGPEP1, PHF12, PI15, PIANP, PIAS1, PIEZO2, PIGB, PIGF, PIH1D2, PIK3AP1, PIK3CG, PIK3R1, PILRB, PIN4, PINX1, PITPNA, PKD1L2, PKD2, PKD2L2, PKDCC, PKHD1, PKIA, PKMYT1, PKNOX1, PKP2, PLA2G1B, PLA2G2C, PLAC8L1, PLAG1, PLAUR, PLCH2, PLCZ1, PLEK2, PLEKHA8, PLEKHH3, PLEKHJ1, PLET1, PLGLB2, PLPP7, PLPPR1, PMS1, PNKP, PNLIPRP2, PNPO, POC1B-GALNT4, PODXL, PODXL2, POF1B, POLD1, POLD2, POLK, POLQ, POLR1E, POLR2J2, POLR2J3, POLR3B, POLR3G, POLRMT, POMGNT2, POP4, POP7, POPDC1, POPDC2, POSTN, POTEE, POU3F3, POU4F1, PPFIA3, PPFIA4, PPM1E, PPM1L, PPP1R12B, PPP1R3D, PPP2R5A, PPP4R3C, PRAC2, PRADC1, PRAMEF10, PRAMEF11, PRAMEF12, PRB3, PRCP, PRDM5, PRELID3A, PRF1, PRG3, PRH2, PRKAA1, PRKAB2, PRKCD, PRKCZ, PRKD2, PRKRIP1, PRLH, PROCA1, PROX1, PRR14, PRR20A, PRR23B, PRR23E, PRR29, PRR32, PRR5-ARHGAP8, PRRT1B, PRSS1, PRSS38, PRUNE1, PRUNE2, PSD2, PSEN2, PSG11, PSG5, PSG7, PSIP1, PSMC3IP, PTGES2, PTGES3L, PTGFRN, PTH, PTH1R, PTK2B, PTP4A3, PTPN20, PTPN9, PTPRD, PTPRM, PTPRO, PTPRQ, PTPRU, PUSL1, QNG1, QPCTL, QRICH2, QRSL1, R3HCC1, RAB17, RAB33B, RAB40A, RAB6C, RABIF, RAD52, RAET1G, RAG2, RAMP1, RANBP17, RANBP3L, RANBP6, RAP2C, RAPH1, RASA4B, RASGRP1, RASL11A, RASSF6, RAX, RBFOX1, RBM47, RBMS1, RBMS3, RBP7, RBPMS2, RCAN2, RCAN3, RCBTB1, RCC1, RDH8, REC114, REELD1, REG1B, REG4, REM1, RERGL, REV1, RFPL4A, RFPL4AL1, RFXAP, RGCC, RGPD1, RGS1, RHEX, RHOF, RINT1, RMDN2, RNF103-CHMP3, RNF114, RNF151, RNF175, RNF183, RNGTT, RORB, ROS1, RP2, RPA1, RPA4, RPN2, RPRM, RPS6KA6, RPS6KB1, RRAGA, RRM2B, RRS1, RSKR, RSPO1, RSPO3, RTF1, RTL3, RTL9, RTP1, RUFY2, RUNDC1, RUNDC3A, RYR2, S100G, S100P, S100Z, SACK1A, SACK1H, SALL4, SAMD12, SAMD3, SAMM50, SAMSN1, SANBR, SAP130, SAP30L, SARNP, SATL1, SAXO4, SCAF4, SCAI, SCAMP5, SCAND1, SCAPER, SCARF1, SCG3, SCGB1D4, SCGB3A2, SCGN, SCHIP1, SCIN, SCML1, SCN4A, SCN9A, SCT, SCYL1, SDF2, SDHAF2, SDHAF3, SDR42E2, SEC14L3, SEC23B, SEL1L2, SEL1L3, SELENOH, SELENOO, SEMA6C, SENP1, SERAC1, SERF1B, SERPINA6, SERPINB6, SERPIND1, SERPINF1, SESN1, SETD1B, SETD3, SETD9, SEZ6, SEZ6L, SEZ6L2, SF3A3, SFMBT1, SFRP2, SFTPB, SFXN1, SGCD, SGF29, SGIP1, SGPP2, SGSM1, SH3GL2, SH3KBP1, SHCBP1, SHISA7, SHISA8, SIGLEC15, SIRAL1, SIRPD, SKIDA1, SLAIN1, SLC10A4, SLC10A7, SLC13A2, SLC13A4, SLC14A1, SLC15A4, SLC16A1, SLC16A3, SLC16A5, SLC17A4, SLC17A5, SLC17A6, SLC1A1, SLC22A12, SLC22A2, SLC22A25, SLC22A7, SLC22A9, SLC24A1, SLC24A2, SLC24A3, SLC25A20, SLC25A31, SLC25A39, SLC25A40, SLC25A46, SLC25A51, SLC26A11, SLC26A3, SLC26A7, SLC26A8, SLC26A9, SLC2A12, SLC2A2, SLC31A2, SLC33A2, SLC35F1, SLC35G4, SLC35H1, SLC36A4, SLC38A1, SLC38A9, SLC39A8, SLC45A1, SLC45A2, SLC49A3, SLC5A7, SLC6A13, SLC6A20, SLC6A5, SLC6A7, SLC7A11, SLC7A7, SLC8A2, SLC8A3, SLC9A5, SLC9A7, SLCO3A1, SLFNL1, SLURP1, SLURP2, SMAD3, SMAD6, SMARCAD1, SMARCAL1, SMCP, SMIM10, SMIM17, SMIM21, SMIM28, SMIM3, SMIM8, SMS, SMTN, SMYD3, SNAPC1, SNAPC2, SNCA, SNORC, SNRK, SNTB2, SNX1, SNX10, SNX18, SNX29, SNX30, SNX4, SNX7, SOCS1, SOFU1, SOX13, SOX3, SOX4, SOX9, SPAG11A, SPAG17, SPAG5, SPAG6, SPANXN4, SPANXN5, SPARCL1, SPART, SPAST, SPATA31A3, SPATA31D1, SPATA31D3, SPATA4, SPATC1, SPATS1, SPDEF, SPDYC, SPDYE2, SPDYE6, SPEM2, SPICE1, SPIDR, SPIN2B, SPIN3, SPINDOC, SPINK4, SPINK6, SPIRE2, SPMIP8, SPO11, SPPL2C, SPRING1, SPRR2A, SPRR3, SPRYD4, SPTA1, SRPK3, SRSF11, SS18L1, SSPN, SST, SSTR3, SSX1, SSX5, SSX7, ST6GALNAC2, STAC3, STATH, STEAP1, STEAP2, STMN1, STMND1, STPG1, STPG4, STX16, STYX, SUCNR1, SULF1, SULT1C3, SULT1C4, SULT1E1, SULT4A1, SUN5, SUOX, SWSAP1, SYCE1, SYCP2L, SYNE3, SYNGR3, SYNJ1, SYNJ2, SYNJ2BP, SYNPO2, SYNPR, SYT14, SYT17, SYT5, SYT6, SYT7, SYT9, TAAR1, TAC1, TAF11L12, TAF11L14, TAF1C, TAF8, TAGAP, TAL2, TANGO2, TARS2, TAS1R2, TAS2R14, TAS2R20, TAS2R3, TAS2R31, TAS2R43, TASL, TBC1D31, TBC1D3G, TBK1, TBL1XR1, TBR1, TBX20, TCEAL7, TCEANC2, TCF19, TCF24, TCIM, TCL1A, TCN1, TDRD1, TDRD10, TDRD12, TDRD5, TECRL, TEDC2, TELO2, TEN1, TENT4A, TESMIN, TET1, TEX11, TEX14, TEX38, TEX54, TFAP2D, TFDP2, TFF2, TFPI, TFRC, TGM4, THAP6, THAP9, THEM4, THY1, TIGD4, TIGD6, TIMM13, TIMP2, TIPIN, TJP3, TLCD3A, TLCD4-RWDD3, TLE1, TLR5, TLR8, TM4SF18, TM4SF5, TM6SF1, TM6SF2, TM9SF4, TMA16, TMCO6, TMEM100, TMEM109, TMEM116, TMEM120B, TMEM121B, TMEM126B, TMEM129, TMEM132C, TMEM151A, TMEM156, TMEM160, TMEM185A, TMEM186, TMEM187, TMEM191B, TMEM198, TMEM200C, TMEM207, TMEM216, TMEM238L, TMEM243, TMEM244, TMEM245, TMEM250, TMEM253, TMEM271, TMEM47, TMEM51, TMEM52, TMEM53, TMEM59L, TMEM63C, TMEM65, TMEM68, TMEM89, TMEM8B, TMPRSS11A, TMSB4Y, TNFRSF25, TNFRSF4, TNFSF11, TNMD, TNP1, TNR, TNS1, TOE1, TOPBP1, TOR2A, TOX3, TP53RK, TP53TG5, TPCN1, TPD52L3, TPK1, TPRKB, TPTE2, TRAF7, TRARG1, TRHDE, TRIL, TRIM16, TRIM22, TRIM24, TRIM28, TRIM3, TRIM32, TRIM34, TRIM4, TRIM43B, TRIM51, TRIM55, TRIM60, TRIM61, TRIM65, TRIM68, TRIM74, TRIML1, TRIP13, TRMT1, TRPC1, TRPC7, TRPM8, TRPV5, TRUB1, TSPAN1, TSPAN17, TSPAN3, TSPAN6, TSPO2, TTC23L, TTC28, TTC29, TTC34, TTLL6, TTLL9, TTYH2, TUBB8B, TUNAR, TVP23C, TWF2, TWIST2, TXNDC16, TXNDC2, TXNDC8, TYR, TYSND1, UBE2L3, UBE2NL, UBE2U, UBE3D, UBOX5, UGT1A10, UGT1A5, UGT1A9, UGT2A3, UMAD1, UNC13B, UNC5A, UNC5D, UNC79, UNCX, UQCC3, USF2, USP17L1, USP25, USP31, USP42, USP46, UXT, VAX2, VCPIP1, VCX3A, VGLL2, VIL1, VIT, VKORC1, VN1R2, VN1R5, VNN2, VPS53, VSIG2, VSX1, VSX2, VTN, VWA3A, VWA7, VWDE, WAC, WASF3, WDCP, WDPCP, WDR18, WDR24, WDR3, WDR35, WDR5B, WDR72, WDR91, WFDC11, WFDC13, WFDC5, WFDC8, WFIKKN1, WHAMM, WNT2, WNT8B, WT1, XAGE3, XDH, XKR3, XKR9, YAE1, YAF2, YBX2, YJEFN3, YY2, ZAR1L, ZBED2, ZBTB17, ZBTB25, ZBTB34, ZBTB35, ZBTB6, ZBTB8A, ZC3H11A, ZC3H11B, ZC3H18, ZC3HC1, ZCCHC14, ZCCHC4, ZDHHC11B, ZDHHC15, ZDHHC16, ZDHHC23, ZFHX3, ZFPM2, ZFTA, ZFTRAF1, ZGRF1, ZMAT4, ZMYND11, ZMYND8, ZNF10, ZNF101, ZNF106, ZNF114, ZNF157, ZNF182, ZNF208, ZNF215, ZNF221, ZNF232, ZNF234, ZNF236, ZNF25, ZNF266, ZNF275, ZNF280D, ZNF284, ZNF287, ZNF319, ZNF32, ZNF324, ZNF331, ZNF337, ZNF354C, ZNF383, ZNF385B, ZNF423, ZNF442, ZNF444, ZNF45, ZNF470, ZNF488, ZNF491, ZNF516, ZNF543, ZNF549, ZNF558, ZNF564, ZNF568, ZNF569, ZNF57, ZNF577, ZNF595, ZNF605, ZNF607, ZNF625, ZNF639, ZNF644, ZNF695, ZNF697, ZNF749, ZNF770, ZNF787, ZNF81, ZNF829, ZNF83, ZNHIT3, ZSCAN23, ZSWIM9, ZWINT, ZXDA

Column: jciinsight-10-179875-s233.xlsx-Supp_Table_2-Unnamed_10
Genes (9): DAB2IP, FLG2, HSPB1, ID4, LHX2, NOA1, POF1B, RORA, ZFAND2B

Column: jciinsight-10-179875-s233.xlsx-Supp_Table_2-Unnamed_22
Genes (343): ABHD4, ACP2, ADA, ADAMDEC1, ADAP2, ADAR, ADCY3, ADGRE5, ADIPOR1, ADORA2B, AIM2, AKT1, ALKBH5, ANKFY1, ANPEP, ANXA2, ANXA6, AOAH, APEX1, APOL3, APOL6, AQP7, ARL4C, ARPC5, ASAP1, ATP10A, AWAT2, AXL, B2M, BCL10, BIN2, BIRC3, BMP1, BOD1, BST2, BTN3A2, C1QA, C1QB, C1QC, C1R, C1S, C2, CADM3, CALML5, CBX6, CCDC200, CCL13, CCL2, CCL5, CCN2, CCR1, CD14, CD274, CD38, CD68, CD74, CD86, CDC25B, CDC26, CFB, CGAS, CHKA, CIMAP1B, CLEC7A, CMPK2, CNPY3, COL6A1, COMP, CPNE1, CRLF1, CSF1, CST3, CTBP1, CTNNBL1, CTSB, CTSK, CTSS, CTSZ, CXCL10, CXCL11, CXCL9, CYBA, CYBB, CYTH4, DDX60, DDX60L, DENND5A, DMXL2, DPP4, DTX3L, EEIG2, EHD1, EIF2AK2, ELF4, EMP3, ENG, EPSTI1, EXT1, FAM110C, FBLN2, FBXO42, FCER1G, FICD, FKBP15, FLNA, FLT3LG, FMNL1, FMNL2, FPR3, GAL, GBP1, GBP3, GBP4, GBP5, GEMIN5, GIMAP4, GJB2, GOLM1, GPR183, GPX8, GRB2, GRK6, GTPBP1, HCLS1, HEG1, HERC5, HERC6, HLA-A, HLA-B, HLA-C, HLA-DPA1, HLA-DPB1, HLA-E, HLA-F, HMOX1, IDO1, IFI16, IFI27, IFI30, IFI35, IFI44, IFI44L, IFI6, IFIH1, IFIT1, IFIT1B, IFIT2, IFIT3, IFIT5, IFITM1, IFITM2, IFITM3, IGFBP4, IL10RA, IL23A, INPP5D, IRF1, IRF7, IRF8, IRF9, ISG15, JADE2, JAK2, JOSD1, KLF6, KLHDC7B, KRT16, KRT6B, KRT6C, KYNU, LAMP3, LAP3, LAPTM5, LCE3D, LCE3E, LCOR, LGALS3BP, LGMN, LILRB1, LMAN2, LOC101927345, LRP1, LY6E, MCL1, MDK, MGAT1, MINK1, MLKL, MLX, MMD, MNDA, MOV10, MPEG1, MRPL44, MS4A6A, MS4A7, MSR1, MT1H, MX1, MX2, MYH9, MYO1G, NABP1, NAGA, NCF2, NCOR2, NDE1, NFKB2, NIT1, NLRC5, NMI, NRIP1, NT5E, NUB1, OAS1, OAS2, OAS3, OASL, OR11A1, OR51F2, PARP12, PARP14, PARP15, PARP3, PARP8, PARP9, PATL1, PDCD1LG2, PI3, PKM, PLA2G2A, PLBD1, PLEC, PLEK, PLSCR1, PNP, PNPT1, PPIF, PPM1K, PPP1R9B, PSEN1, PSMB8, PSMB9, PSME2, PTPRC, PXN, PYHIN1, RGL1, RGS12, RIGI, RNF19B, RNF213, RNPS1, RRAS, RRBP1, RSAD2, RTP4, RUBCN, RUNX1, SAMD9, SAMD9L, SAMHD1, SCAMP3, SCNM1, SCO2, SDC3, SERPINE1, SFN, SIGLEC1, SIRPG, SLC19A2, SLFN12, SLFN12L, SLFN5, SLURP1, SMCHD1, SOD2, SP100, SP110, SP140L, SPRING1, SPRR2B, SPRR2G, SRGAP2, ST6GAL2, STAT1, STAT2, STAT5A, STAT6, STEAP4, STING1, STK25, STK4, SULF1, SYNGR2, TAGAP, TAGLN2, TAP1, TAP2, TAPBP, TBC1D9, TCN2, TGFB1, TGOLN2, THEMIS2, TIGAR, TIMMDC1, TIMP1, TLR3, TMSB10, TMX2, TNC, TNFSF10, TNFSF13B, TNIP1, TRANK1, TRIM14, TRIM21, TRIM22, TRIM25, TRIM38, TRIP10, TYMP, TYROBP, UBE2L6, UBE2Q2, UBFD1, UCP2, UNC93B1, USP18, VN1R2, VPS16, VSNL1, WARS1, WFDC12, WSB1, XAF1, XRN1, ZBP1, ZBTB4, ZC3HAV1, ZCCHC2, ZNFX1

Column: jciinsight-10-179875-s233.xlsx-Supp_Table_2-Unnamed_27; jciinsight-10-179875-s233.xlsx-Supp_Table_8-Unnamed_16
Genes (22): ADGRE5, CSF1, CYTH4, HLA-DPA1, HLA-F, IFI16, IFI27, IFI30, IFI6, IFIH1, IFIT1, IRF1, ISG15, LAPTM5, MX1, OASL, PI3, PLSCR1, RSAD2, SAMD9, TRIM22, USP18
